Paper: PMC7264686
Source: Rummagene, which extracts columns of genes from supplementary tables. Genes are given as human symbols even where the study used another organism, and not in the table's order.

Column: table_s7_bhaa009.xlsx-Table_S7-Supplementary_Table_S7_-_Correlation_DNMT1_ILMN_1760201_expression_with_endocytosis_genes
Caption: (except AP2BP1) display a significant correlation with DNMT1 expression levels in the patient samples (**Table S7**)  Click here for additional data file
Genes (6): AP2B1, DENND1A, FNBP1, LRP8, RIN2, WIPF1
